Paper: PMC3786259
Gene lists read by software from the paper's tables and supplementary files (Rummagene). Names were converted to human gene symbols, whatever the organism studied; row order is not kept.

Column: NIHMS488398-supplement-2.xls-Blad1-EntrezGeneSymbol_Hs
Caption: ankyrin repeats and a C-terminal sterile alpha motif (SAM), as a potential binding partner (**Supplementary Table 1**)
Genes (159): VIM, AP2A2, TAB1, TMX3, TIMM10B, SEC22B, DHX15, DDX1, EEF1D, SDF2L1, CENPE, HSPBP1, MAGED2, TIMM13, TNPO1, RPL10, MCM5, PPP2CB, LGALS7, TIMM8A, EPPK1, GON4L, SLC1A5, CDC37, RPL13A, MAP1B, RPS3A, CASZ1, PRPF31, PSMA1, KPNB1, RPS26, MDN1, PPP2R2A, EIF3B, KRT76, ERLIN1, RPS6, ESYT2, SF3A1, NCSTN, CDIPT, ATAD3B, ANKS6, PRMT1, DHPS, SF3B3, KRT13, HLA-B, NME3, DOCK8, CDK4, TUFM, TIMM10, DNAJA4, CHCHD3, SDHA, RAB35, ATAD1, TMPO, NASP, SRPRB, DNAH1, POLR3A, TIMM8B, MICOS13, SLC4A1AP, CAPZB, HIF1AN, PPP5C, ATP5PO, KRT4, PSMD1, PSMA4, RPL9, NOM1, STRAP, RTCB, SLC25A1, PGRMC2, SAMM50, BAG5, ANKS3, PHB1, LGALS7B, CPVL, CAND1, RBMX, CETN3, CLNS1A, SERBP1, NEK8, RPL11, PCBP2, NDUFA5, SYNE2, DMD, MYH10, IMMT, SPTAN1, UBC, GLOD4, ILF2, TIMM9, MDH2, MACF1, DHX9, HNRNPU, SPTBN1, TMED10, VDAC2, DCAF7, NACA, LRRFIP2, JAK1, SHMT2, PFKFB2, PRPF19, MYO1C, MTX2, SEC61B, TMED2, MCM3, TRIM27, SORT1, H1-4, U2SURP, DZIP1, PSMB1, ACOT8, PTBP1, IPO8, ANXA5, RPL8, SRM, PSMB6, IMPG1, RPL7A, ANKRD17, PAICS, ANXA1, ERP44, RPS10, DST, GART, STK38L, SF3B2, CDC45, FKBP5, SPINDOC, BCAP31, RACK1, NEK7, LBR, IGF2R, SFN, SF3B1, BAG6, TIMM29
